Gene lists read by software from the paper's tables and supplementary files (Rummagene). Names were converted to human gene symbols, whatever the organism studied; row order is not kept.

Genes (12): ADM, CD44, CMTM7, CYBA, HIPK2, HSPB1, S100A8, SLC16A3, SLC2A5, SOX4, TSPO, ZFP36
Column: 13578_2024_1268_MOESM2_ESM.pdf-1-RALGDS

Genes (219): ABCA1, ACKR3, ACSBG1, ACSL5, ADGRG1, ADGRV1, ADIRF, ADM, ADORA2B, AEBP1, AKR1C3, ALDH1L1, ALDH4A1, ALPL, ANGPTL4, ANTXR1, ANXA1, ANXA2, APLNR, APOC1, APOE, AQP4, ARRDC4, BAG3, BCAN, BCHE, BST2, C1QB, C1QC, C1orf54, CACHD1, CADM1, CARHSP1, CCDC50, CD14, CD44, CD74, CD99, CDC14B, CDKN1A, CEBPD, CFLAR, CLDN10, CLDN5, CLIC1, CMTM7, CNN3, COL20A1, COL4A1, CPNE3, CTSH, CXCL16, CYBA, DDIT4, DDR1, DEPP1, DFFA, DNAJB1, DTNA, ELK1, EMP1, EMP3, ENTREP1, EPHX1, EXOG, EYA2, FBLN2, FCGBP, FERMT2, FGFRL1, GADD45B, GADD45G, GBP2, GFAP, GNA12, GNA13, GPNMB, GYPC, H1-2, H2AC18, H2AC20, H2BC21, H2BC5, HAMP, HAVCR2, HCLS1, HEY2, HFE, HIPK2, HLA-A, HSPA1A, HSPA1B, HSPB1, ID3, IER3, IFI6, IFITM1, IFITM2, IFITM3, IGFBP5, IGFBP7, IL17RB, INPPL1, ITGB2, ITGB5, JUN, KANK1, KCNG1, KCNJ16, KCNN3, KIF1C, KLF15, LAPTM5, LCP1, LGALS3, LRP4, LY96, LYN, LYPD1, MCL1, MERTK, METRN, MGST1, MKNK2, MSI2, MSN, MSX1, MT1X, MT2A, MYBPC1, NBPF10, NBPF20, NDRG2, NECTIN3, NFKBIZ, NIBAN2, NKAIN4, NPPA, NQO1, NTSR2, OAF, OLR1, P4HA1, PALLD, PDGFRA, PDK4, PDYN, PIR, PITPNC1, PLAAT4, PLIN2, PLOD1, PLOD2, PLOD3, PLSCR4, PLTP, PLXDC2, PPP1R3C, PRMT2, PTBP1, PTGS2, PTPRZ1, PTTG1IP, RAI14, RALGDS, RDH10, RGS2, RHBDF2, RHPN2, RPN2, RPS15A, S100A10, S100A16, S100A8, SAT1, SCARA3, SDF2L1, SERPINA3, SERTAD1, SFMBT2, SGK1, SLC15A3, SLC16A3, SLC16A9, SLC2A5, SLC7A2, SLC9A9, SOD2, SOX2, SOX4, SOX9, SP110, SPARC, SRGN, SYTL4, TAGLN2, TAP1, TENT5A, TGM2, TIMP1, TM4SF1, TMBIM1, TNFRSF1A, TNPO1, TSPO, TXNIP, TYROBP, VAMP8, VCAN, VHL, VIM, VSIR, WAS, YAP1, YBX1, YBX3, ZFP36, ZFP36L1, ZHX2
Column: 13578_2024_1268_MOESM6_ESM.xlsx-DataSet_1-Unnamed_1; 13578_2024_1268_MOESM6_ESM.xlsx-overlap_genes-UP

Genes (185): ABLIM2, ABTB3, ACOT7, ACTL6B, ADCYAP1, AMPH, ANKRD29, ARMC8, ARMCX5, ATP1A1, ATP1B1, ATP2B2, ATP2B3, ATP6V0D1, ATP6V1C1, ATP6V1G2, ATRNL1, B3GNT6, BAIAP2L2, BEX5, CABP1, CACNA2D3, CADPS, CADPS2, CAMK1G, CARTPT, CBLN2, CBLN4, CCDC34, CDK14, CEP41, CHGA, CHGB, CHRM1, CIRBP, CITED2, CKMT1A, CORT, COX7A1, CPLX1, CPLX2, CRH, CRYM, DCLK1, DLX1, DYNC1I1, ELAVL4, ELMOD1, ENTPD3, ERICH3, ETS2, EXTL2, F12, FAM216A, FAM3C, FAM81A, FHL2, FOCAD, GABRA1, GABRG2, GAD1, GAD2, GFRA2, GLRB, GLS2, GPRASP2, GPX3, GSTT1, HAPLN4, HERC6, HPRT1, ICA1, INA, ITPR1, JADE1, KCNIP4, KCNS1, KDM5D, KIF17, KIT, KYAT3, LCMT1, LHX6, MAL2, MAP2K1, MAP4, MAP7D2, MAPK9, ME3, MRAP2, MRPS30, MYOZ3, NAP1L5, NAPB, NCALD, NEFH, NEFL, NEFM, NELL1, NEUROD6, NGEF, NLGN4Y, NME5, NMNAT2, NPY, NSF, NSG1, OLA1, OPN3, OR2L13, PAK1, PARM1, PCP4, PCSK1, PCSK2, PFKP, PIAS2, PLCXD3, PNKD, POPDC3, PREPL, PRKCB, PRKCE, PSMG1, PTH2R, PTK2B, PTPRT, PVALB, PWWP3B, RAB37, RBFOX1, RBFOX2, RCAN2, RELL2, RGS4, RGS7, RHBDL3, RTN1, RTN4, SCN1B, SCN2B, SCN4B, SERTAD4, SHD, SLC17A6, SLC25A12, SLC25A27, SLC29A1, SLC32A1, SLC39A10, SLC6A17, SMYD2, SNAP25, SNCB, SST, STAC2, STAMBPL1, STAT4, STEAP2, STXBP1, SVOP, SYT13, TAC1, TAC3, TAGLN3, TARBP1, TCEAL6, TESC, TEX29, THEMIS, TMEM25, TNNT2, TOMM20, TOX, TOX2, TRIM37, TUBGCP5, UBASH3B, UCHL1, UCHL5, VAMP1, VGF, VIP, ZNF25, ZNF365
Column: 13578_2024_1268_MOESM6_ESM.xlsx-DataSet_1-Unnamed_8

Genes (1719): ABCA1, ABCB7, ABCC4, ABCC9, ABCD4, ABHD14B, ABHD15, ABHD3, ABHD4, ABHD5, ACAA2, ACADS, ACADVL, ACAP2, ACKR3, ACO1, ACOX2, ACP6, ACSF2, ACSL5, ACSS3, ACTL6A, ACTRT3, ADA2, ADAM17, ADAM8, ADAM9, ADAMTS9, ADAMTSL4, ADCYAP1R1, ADD3, ADGRE1, ADGRE2, ADGRG3, ADH5, ADIRF, ADM, ADPRH, AEBP1, AEN, AFF1, AFF4, AFG2B, AGT, AGTRAP, AHCTF1, AHCYL1, AHNAK, AIDA, AIFM2, AK2, AK3, AK4, AKAP13, AKR1C3, AKR1E2, AKR7A2, ALAS2, ALDH18A1, ALDH1L1, ALDH1L2, ALDH2, ALDH3A2, ALDH4A1, ALDH6A1, ALDH7A1, ALDH9A1, ALOX5, ALPK1, AMOT, ANAPC16, ANG, ANGPT1, ANGPTL4, ANKRD22, ANKRD37, ANO6, ANXA1, ANXA2, ANXA5, AP3B1, APAF1, APLNR, APOBEC3A, APOBEC3F, APOC1, APOE, APOL4, APOL6, AQP4, ARAF, ARFGAP3, ARHGAP18, ARHGAP31, ARHGAP42, ARHGAP5, ARHGAP6, ARHGEF19, ARHGEF26, ARHGEF40, ARID3A, ARID5A, ARL6IP6, ARMCX6, ARPC1B, ARRDC3, ARRDC4, ARSJ, ASAP3, ASCC2, ASCC3, ASF1A, ASPH, ASXL2, ATF1, ATF6, ATOH8, ATP10D, ATP6V0E1, ATP8B4, AVIL, B2M, B4GALT1, BACE2, BACH1, BAG2, BAG3, BANP, BATF, BATF2, BAZ1A, BBOX1, BBS9, BCAR3, BCCIP, BCL10, BCL2, BCL2A1, BCL3, BCL6, BCL6B, BIRC3, BLVRB, BMP2K, BMPR1A, BMPR1B, BNIP2, BOC, BRCA2, BST2, BTBD19, BTG1, BTG2, BTG3, BTK, BTN2A2, BTN3A1, BTN3A2, BTN3A3, C10orf105, C15orf40, C16orf89, C17orf114, C17orf67, C19orf38, C19orf44, C1QA, C1QB, C1QC, C1R, C1S, C1orf54, C2, C4A, C4B, C5AR1, C6orf118, C8orf82, C8orf88, CA12, CA13, CACFD1, CACHD1, CALCOCO2, CALR, CAPG, CAPN2, CARD8, CARHSP1, CARMIL1, CARS2, CASP1, CASP4, CASP7, CASZ1, CAT, CBFB, CCDC121, CCDC126, CCDC18, CCDC194, CCDC62, CCDC71L, CCDC77, CCDC8, CCDC88B, CCDC90B, CCL2, CCN1, CCNA2, CCNG1, CCNT1, CCR1, CCR5, CCT3, CD14, CD151, CD163, CD180, CD300A, CD300E, CD37, CD4, CD40, CD44, CD53, CD58, CD59, CD63, CD68, CD80, CD81, CD83, CD93, CD99, CDC14A, CDC42EP4, CDC42SE1, CDCP1, CDK12, CDK2, CDK2AP2, CDK4, CDKAL1, CDKN1A, CDKN2AIP, CDKN2B, CDKN2C, CDYL, CEBPB, CEBPD, CEBPZ, CEP112, CEP152, CEPT1, CETN3, CFAP43, CFAP53, CFAP54, CFI, CFLAR, CGAS, CHD1, CHEK2, CHI3L1, CHI3L2, CHIC2, CHMP4A, CHORDC1, CHPT1, CHST11, CHST3, CHSY1, CIB1, CIB2, CIMIP2C, CIMIP6, CISH, CLDN10, CLEC18A, CLEC18B, CLIC1, CLIP1, CLU, CMTM3, CMTM6, CMTM7, CNN3, CNOT6, CNPY3, COG4, COG5, COL27A1, COL4A1, COL4A2, COLGALT1, COMT, COQ8B, COTL1, CP, CPNE3, CPQ, CPVL, CR1, CREG1, CRYAB, CSF1, CSF2RB, CSKMT, CSRNP1, CSRP2, CSTB, CTBP2, CTBS, CTSC, CTSH, CTSS, CTSZ, CXCL10, CXCL16, CXCL5, CXCR1, CYBRD1, CYP11A1, CYP19A1, CYP2U1, CYP39A1, CYP4F11, CYP4F3, DAD1, DAPP1, DBI, DCST2, DDAH2, DDB2, DDIT3, DDIT4, DDIT4L, DDR2, DDX21, DDX31, DDX60, DDX60L, DENND2B, DENND2D, DEPP1, DERL2, DERL3, DGKG, DGLUCY, DHRS3, DHRSX, DHTKD1, DHX34, DHX58, DISP1, DLEC1, DNAAF5, DNAH11, DNAI4, DNAJA4, DNAJB1, DNAJB4, DNAJC1, DNAJC3, DNALI1, DNMBP, DOCK6, DOCK7, DOK1, DPH5, DPY19L3, DPYSL3, DSC2, DSE, DTNA, DTX3L, DUSP16, DUSP18, DYNLT1, DYRK3, DZIP1L, EBI3, ECHDC3, ECI2, EDA2R, EEF1A1, EEF1AKMT3, EEF1D, EEF1G, EFEMP1, EFEMP2, EFNA4, EFNB1, EGLN3, EHBP1L1, EHD1, EHD4, EHHADH, EIF3D, EIF3E, EIF3F, EIF3G, EIF3H, EIF4A3, EIF4EBP1, ELF2, ELF4, ELK1, ELOA, ELOB, ELOVL2, ELOVL5, ELP4, EMILIN1, EML4, EMP1, EMP3, ENAH, ENGASE, ENO3, ENTREP1, EPCAM, EPHX1, EPHX2, EPPK1, EPS8, ERAP1, ERBB2, ERC1, ERI1, ERLIN2, ERV3-1, EVC, EVC2, EYA2, EYA3, EZH2, EZR, F11R, F2R, F3, FABP5, FAH, FAM107A, FAM114A2, FAM117A, FAM120C, FAM167A, FAM181B, FAS, FBXL13, FBXO30, FBXO6, FBXO8, FCAR, FCER1G, FCGR1A, FCGR2A, FCGR3A, FCGR3B, FCGRT, FER, FERMT2, FERMT3, FFAR2, FGD3, FGD4, FGD6, FGF11, FGF2, FGFR1, FGFRL1, FGGY, FGL1, FHOD1, FKBP10, FKBP14, FKBP15, FKBP4, FLNA, FNDC3A, FNDC3B, FOSL1, FOXJ1, FOXO1, FPR1, FPR2, FTH1, FTL, FXR1, FXYD1, FXYD2, FYB1, FYCO1, FZD1, FZD7, G0S2, G3BP1, GAB3, GABPA, GABPB2, GABRE, GABRG1, GADD45B, GADD45G, GALM, GALNT10, GATM, GBP1, GBP2, GBP3, GCC1, GCNA, GDPD2, GEM, GFAP, GFPT2, GHRHR, GINM1, GJA1, GKAP1, GLIS3, GLUD1, GLUD2, GMFG, GMNN, GMPR, GNA12, GNA13, GNA14, GNAI2, GNAI3, GNG12, GNG5, GOLIM4, GPAM, GPN1, GPR137B, GPR65, GPR84, GPRC5A, GPSM3, GPX1, GRAMD2B, GSDMD, GSTP1, GTF2A1L, GTF3C6, GUCA1B, GYPC, H1-2, H1-3, H2AC11, H2AC13, H2AC20, H2AC6, H2AJ, H2BC11, H2BC18, H2BC21, H2BC5, H3-3A, H3-3B, H3C12, H3C13, H4C14, H4C15, H4C3, HADH, HADHA, HADHB, HAL, HAMP, HAP1, HAVCR2, HCK, HCLS1, HDAC1, HDAC7, HEATR1, HEATR5A, HEBP2, HELZ2, HEMK1, HERC5, HFE, HGF, HGFAC, HIBCH, HIC1, HIF1A, HILPDA, HIPK3, HK2, HK3, HLA-A, HLA-B, HLA-C, HLA-DRB5, HLA-F, HLX, HMG20B, HMGB2, HMGN1, HMGN2, HMGN3, HMOX1, HNRNPC, HNRNPF, HNRNPU, HP1BP3, HPS5, HSD17B10, HSD3B7, HSDL2, HSF1, HSP90B1, HSPA1A, HSPA1B, HSPA1L, HSPA5, HSPA6, HSPB1, HSPB7, HSPB8, HSPD1, HSPE1, HVCN1, HYCC1, HYPK, ICAM1, ICAM3, ID4, IDH1, IFI16, IFI30, IFI35, IFI6, IFIH1, IFIT1, IFITM1, IFITM2, IFITM3, IFNGR1, IFRD1, IFT46, IFT74, IGDCC4, IGFBP5, IGFLR1, IKBIP, IKZF2, IL10RA, IL17RB, IL17RC, IL18R1, IL1A, IL1B, IL1R1, IL1R2, IL21R, IL33, IL33R, IL4I1, IL4R, IL6, IL6R, IL6ST, INPPL1, INTS12, INTS4, INTS6, INTU, IQGAP2, IRAG1, IRAK2, IRAK4, IRF1, IRF7, IRF9, ISG15, ISG20, ITGA5, ITGAV, ITGB3, ITGB5, ITGB8, ITPKB, ITPKC, ITPRID2, ITPRIP, ITPRIPL2, JAK3, JMJD6, JUN, KANK1, KANSL1L, KARS1, KCNE4, KCNN3, KCTD11, KCTD12, KDM1B, KDM3A, KDM5A, KDM6B, KHNYN, KIF18A, KIF7, KIFC1, KLF11, KLF15, KLF6, KLHL15, KLHL21, KLHL6, KMT2C, KNL1, KRABD4, KTN1, LACTB, LAIR1, LAMA5, LAMC1, LAP3, LAPTM4A, LAPTM5, LARP4, LARS2, LAT2, LATS2, LCA5, LCN10, LCP1, LCP2, LCTL, LEPROT, LGALS3, LGALS9, LGI4, LGR4, LHFPL1, LHFPL2, LIF, LILRA5, LILRA6, LILRB3, LIMD1, LIMK2, LIMS1, LIMS4, LIPG, LIX1, LMAN1, LMAN2L, LMNA, LMNB1, LOC122539214, LONRF3, LOXL2, LPIN1, LPIN3, LPP, LRAT, LRCH2, LRG1, LRIF1, LRP10, LRRC3, LRRC34, LRRIQ3, LSMEM1, LSP1, LTB4R, LTBP1, LTBR, LY96, LYN, LYPLAL1, MACROD1, MAD2L2, MAFA, MAFF, MAGT1, MAMDC4, MAML2, MANBA, MANF, MAOA, MAOB, MAP2K3, MAP3K2, MAP3K20, MAP3K5, MAP3K8, MAP7D3, MAPK7, MAPKAPK2, MAPKAPK3, MARCHF3, MBNL3, MC1R, MCC, MCEMP1, MCL1, MCMBP, MCMDC2, MDFI, MDFIC, MDK, MERTK, MESD, METRN, METTL16, METTL27, MEX3A, MGA, MGAM, MGME1, MGST1, MIA, MICA, MID1, MIDEAS, MKNK2, MKRN2OS, MLC1, MLF1, MLKL, MMP11, MMP14, MMP28, MMP9, MNDA, MOB1A, MOB3A, MOB3C, MORC3, MORC4, MOV10, MR1, MS4A7, MSH4, MSI2, MSLN, MSN, MSR1, MSX1, MT1E, MT1X, MT2A, MT3, MTA2, MTERF2, MTHFD2, MTHFD2L, MTM1, MTMR11, MTMR3, MTTP, MUC5B, MVP, MX2, MXD1, MYC, MYCBP, MYCL, MYD88, MYH6, MYH7, MYL12A, MYO1F, MYO1G, MYOF, N4BP2, NAA16, NABP1, NACA, NADK2, NAGA, NAIP, NAMPT, NANOS1, NAPRT, NBEAL1, NBEAL2, NBPF15, NCBP1, NCBP2, NCF2, NCF4, NCKAP1L, NECAP2, NECTIN2, NEDD1, NEDD4, NEK11, NEK6, NEK9, NES, NFAM1, NFATC1, NFATC2, NFATC3, NFE2, NFE2L2, NFIA, NFIL3, NFKB1, NFKB2, NFKBIA, NFKBIZ, NFYA, NHSL1, NIBAN1, NIBAN2, NIFK, NINJ1, NLRC4, NLRC5, NME6, NMI, NOP2, NOP58, NOTCH2, NOTCH2NLA, NPAS3, NPC1L1, NPC2, NPL, NQO1, NR1H3, NR2E1, NT5C2, NTSR2, NUAK2, NUFIP2, NUP160, NUP205, NUP88, NUP98, NUPR1, NUSAP1, NWD1, NXN, NXT1, NXT2, NYNRIN, OAS3, ODAD2, ODC1, OFD1, OLR1, OPHN1, OSBPL11, OSER1, OSGIN1, OSMR, OST4, OTC, OTOS, OTUD4, OTULIN, OXTR, P3H2, P4HA1, P4HA2, PABPC1, PABPC4, PACSIN2, PAFAH2, PAG1, PAK2, PALLD, PAPOLA, PAPOLB, PARD3, PARD3B, PARP10, PARP12, PARP14, PARP9, PARVG, PAX6, PAX8, PBXIP1, PCBD1, PCDHGA10, PCDHGA11, PCDHGA3, PCDHGA6, PCDHGA8, PCDHGB2, PCDHGB3, PCDHGB6, PCDHGB7, PCF11, PCSK5, PCTP, PDE3B, PDE4DIP, PDIA3, PDIA4, PDIA6, PDK4, PDLIM3, PDLIM4, PDLIM5, PDPN, PDS5A, PEA15, PEX11A, PGAM2, PGAP6, PGGHG, PGM2, PGM3, PHC3, PHETA1, PHEX, PHF11, PHF19, PHF21A, PHF21B, PHKG1, PHLDB3, PHPT1, PIEZO1, PIGA, PIGP, PIK3AP1, PIM1, PIPOX, PIR, PIRT, PKD1L1, PKN1, PKN2, PKNOX1, PLAAT4, PLAGL2, PLAUR, PLCB3, PLCD1, PLCE1, PLEK, PLEKHA4, PLEKHF2, PLEKHG1, PLEKHG2, PLEKHG4B, PLEKHO2, PLIN2, PLIN4, PLIN5, PLK5, PLOD1, PLOD2, PLP2, PLPP5, PLSCR1, PLSCR4, PLTP, PLVAP, PLXDC2, PLXNA3, PLXNB2, PM20D2, PMF1-BGLAP, PML, PMP2, PNP, PNRC2, POFUT3, POLD2, POLR1E, POLR2J, PON2, POU2F2, PPARA, PPARG, PPBP, PPFIA1, PPIB, PPIL4, PPIL6, PPP1R14B, PPP1R15A, PPP1R15B, PPP1R18, PPP1R3B, PPP1R3D, PPP2R1B, PPP2R5A, PPP4R3A, PRDX1, PRDX6, PRELID2, PRIMPOL, PRKAB2, PRKD2, PRKD3, PRKX, PRMT2IP, PRPF3, PRPF38A, PSD4, PSMB8, PSMB9, PSME1, PSME2, PSPH, PTAR1, PTBP1, PTBP3, PTCD3, PTGES3, PTGIR, PTGR2, PTPN12, PTPN13, PTPN2, PTPRC, PTTG1IP, PXDC1, PXN, PYCR1, PYGL, QRICH2, RAB11FIP1, RAB13, RAB20, RAB27A, RAB29, RAB31, RAB39A, RAB8A, RAB8B, RAC2, RACK1, RAD51B, RAF1, RALGAPA2, RAMP1, RANBP3L, RAP1B, RARS1, RASSF10, RASSF8, RAVER2, RB1, RBCK1, RBKS, RBL1, RBM10, RBM12B, RBM14, RBM38, RBM39, RBM4, RBM47, RBMXL1, RCC1, RDH10, REL, RELA, RELL1, RESF1, REST, REXO4, RFLNB, RFX2, RFX4, RFXANK, RGS16, RGS2, RHBDD1, RHBDF2, RHOBTB3, RHOC, RHOD, RHOQ, RHPN2, RIDA, RIGI, RIMKLB, RIN3, RIPK1, RIPK2, RIT1, RLF, RNASET2, RNF114, RNF122, RNF135, RNF149, RNF169, RNF213, RNF217, RO60, ROBO3, ROCK1, ROM1, RP2, RPL10, RPL10A, RPL11, RPL12, RPL13, RPL13A, RPL17, RPL18, RPL18A, RPL19, RPL21, RPL23, RPL23A, RPL24, RPL26, RPL27, RPL27A, RPL28, RPL29, RPL3, RPL30, RPL31, RPL32, RPL35, RPL35A, RPL36, RPL36A, RPL37, RPL39, RPL4, RPL41, RPL5, RPL6, RPL7, RPL7A, RPL8, RPLP0, RPLP1, RPLP2, RPN2, RPS10, RPS11, RPS13, RPS14, RPS15, RPS15A, RPS17, RPS18, RPS19, RPS2, RPS20, RPS23, RPS24, RPS25, RPS27, RPS27L, RPS28, RPS29, RPS3, RPS3A, RPS4X, RPS5, RPS6, RPS7, RPS8, RPS9, RRAD, RREB1, RRN3, RSKR, RSU1, RUBCNL, RUFY1, RUNX1, RYK, RYR1, S100A10, S100A11, S100A12, S100A13, S100A16, S100A6, S100A8, S100A9, S1PR1, S1PR3, SAMD4A, SAMD9, SAMD9L, SAMHD1, SAMSN1, SARDH, SASH1, SAT1, SAXO2, SBF2, SBNO2, SCAF11, SCAMP2, SCIN, SCRIB, SDC1, SDC2, SDC4, SDF2L1, SDF4, SDS, SEC11A, SEC14L6, SEC24A, SEC61A1, SEC61B, SECTM1, SELL, SEMA4B, SENP1, SERF2, SERP1, SERPINA1, SERPINA3, SERPINB1, SERPINB6, SERPINE1, SERPING1, SERPINH1, SERTAD1, SERTAD3, SESN2, SETDB2, SFMBT2, SFN, SFT2D2, SGMS2, SGPL1, SGSH, SH2D4A, SH3BGR, SH3GLB1, SH3PXD2B, SH3TC1, SHC1, SHMT1, SHMT2, SIGIRR, SIGLEC14, SIGLEC7, SIGLEC9, SIPA1, SIRPB1, SIX4, SIX5, SKP2, SLA, SLAMF8, SLC11A1, SLC15A3, SLC16A1, SLC16A3, SLC16A9, SLC17A9, SLC1A3, SLC1A5, SLC1A7, SLC25A1, SLC25A20, SLC25A43, SLC26A6, SLC2A10, SLC2A12, SLC2A4, SLC2A4RG, SLC2A5, SLC2A9, SLC30A1, SLC30A10, SLC30A7, SLC35F5, SLC39A1, SLC3A2, SLC43A3, SLC44A2, SLC44A3, SLC46A1, SLC4A1, SLC4A11, SLC5A3, SLC7A11, SLC7A2, SLC7A6OS, SLC7A7, SLC8B1, SLC9A9, SLCO4A1, SLFNL1, SLX4IP, SMAD1, SMAD4, SMAD5, SMAD9, SMARCA1, SMC5, SMCHD1, SMG1, SMG6, SMIM20, SMIM30, SMO, SMOX, SMPD2, SMTN, SMURF2, SNAI1, SNAP23, SNTB1, SNTG2, SNX18, SNX21, SNX5, SOAT1, SOCS1, SOCS3, SOD3, SOX2, SOX9, SP100, SP110, SP140L, SPACDR, SPAG5, SPART, SPATA6L, SPATC1L, SPATS2L, SPG11, SPI1, SPOCD1, SPOUT1, SPP1, SPPL2A, SPR, SPRY1, SPTLC3, SPTSSA, SPTY2D1, SQOR, SQSTM1, SRGAP1, SRGN, SRI, ST13, ST14, STAG2, STAT3, STAT5A, STEAP3, STEAP4, STIP1, STK10, STK17A, STK17B, STK3, STK38, STOM, STON1-GTF2A1L, STON2, STOX1, STX11, STX2, STXBP2, STXBP4, STYX, STYXL1, SUCLG2, SUGCT, SULT1C2, SULT1C4, SUV39H2, SWAP70, SWI5, SYNC, SYTL3, TAB2, TAGLN2, TAP1, TASL, TBC1D1, TBC1D2B, TBL1X, TBL2, TCEA1, TCEA3, TCEAL9, TCF12, TCIRG1, TCTN1, TEAD1, TENT4B, TENT5A, TENT5B, TENT5C, TEP1, TEX15, TEX9, TGDS, TGFB1, TGFB2, TGFBR1, TGFBR3, TGIF1, TGM2, THAP1, THAP2, THBS1, TIMP1, TIPARP, TKT, TLCD2, TLE3, TLN1, TLR1, TLR2, TLR3, TLR4, TLR5, TLR8, TMBIM1, TMBIM6, TMCO4, TMED5, TMEM100, TMEM150A, TMEM167B, TMEM170A, TMEM176A, TMEM176B, TMEM216, TMEM219, TMEM39A, TMEM41A, TMEM43, TMEM47, TMEM51, TMEM54, TMOD3, TMPRSS3, TMT1A, TMT1B, TMX1, TNFAIP3, TNFRSF10B, TNFRSF10C, TNFRSF10D, TNFRSF11B, TNFRSF12A, TNFRSF1A, TNFRSF1B, TNFRSF6B, TNFSF13B, TNFSF14, TNIP2, TNPO1, TNPO3, TOB1, TOB2, TOP1, TOR1AIP1, TOR1AIP2, TOR4A, TP53, TP53BP2, TP53I13, TP53I3, TPD52L1, TPD52L2, TPP1, TPST1, TPT1, TRAF3IP2, TRIM14, TRIM16, TRIM21, TRIM22, TRIM25, TRIM26, TRIM27, TRIM38, TRIM4, TRIM5, TRIM52, TRIM56, TRIM69, TRIP10, TRIP6, TRPS1, TSEN34, TSPAN33, TSPO, TTC23, TTC38, TUBB1, TUBB6, TWF1, TXLNA, TXNIP, TXNL4B, TXNRD1, TYMP, TYROBP, UBA52, UBC, UBE2L6, UBR5, UBTD1, UBXN2A, UCP2, UGDH, UHRF2, ULBP1, UMPS, UNC13D, UNC93B1, UNG, UPF1, UPP2, USP18, USP3, USP37, USP39, USP53, USPL1, VAMP8, VASN, VASP, VAV1, VCL, VDR, VIM, VMP1, VNN2, VSIG4, VSX1, WAS, WASF2, WBP1, WBP1L, WDR1, WDR6, WEE1, WFS1, WLS, WNT9B, WSCD1, WTAP, WWTR1, XAF1, XBP1, XPO1, XRN2, YAP1, YBX1, YBX3, YES1, ZBTB1, ZBTB10, ZBTB2, ZBTB20, ZC3H12A, ZC3H12C, ZC3HAV1, ZCCHC8, ZFAND6, ZFP36, ZFP36L1, ZFR, ZIC5, ZMAT5, ZMYM1, ZMYND12, ZNF132, ZNF160, ZNF217, ZNF274, ZNF28, ZNF395, ZNF410, ZNF426, ZNF438, ZNF44, ZNF442, ZNF460, ZNF468, ZNF473, ZNF480, ZNF516, ZNF548, ZNF561, ZNF581, ZNF586, ZNF600, ZNF660, ZNF665, ZNF701, ZNF728, ZNF761, ZNF766, ZNF789, ZNF79, ZNF844, ZNF878, ZNFX1, ZNRF3, ZSCAN26, ZSCAN31, ZUP1
Column: 13578_2024_1268_MOESM6_ESM.xlsx-DataSet_2-DataSet_2

Genes (1722): ABCA1, ABCB7, ABCC4, ABCC9, ABCD4, ABHD14B, ABHD15, ABHD3, ABHD4, ABHD5, ACAA2, ACADS, ACADVL, ACAP2, ACKR3, ACO1, ACOX2, ACP6, ACSF2, ACSL5, ACSS3, ACTL6A, ACTRT3, ADA2, ADAM17, ADAM8, ADAM9, ADAMTS9, ADAMTSL4, ADCYAP1R1, ADD3, ADGRE1, ADGRE2, ADGRG3, ADH5, ADIRF, ADM, ADPRH, AEBP1, AEN, AFF1, AFF4, AFG2B, AGT, AGTRAP, AHCTF1, AHCYL1, AHNAK, AIDA, AIFM2, AK2, AK3, AK4, AKAP13, AKR1C3, AKR1E2, AKR7A2, ALAS2, ALDH18A1, ALDH1L1, ALDH1L2, ALDH2, ALDH3A2, ALDH4A1, ALDH6A1, ALDH7A1, ALDH9A1, ALOX5, ALPK1, AMOT, ANAPC16, ANG, ANGPT1, ANGPTL4, ANKRD22, ANKRD37, ANO6, ANXA1, ANXA2, ANXA5, AP3B1, APAF1, APLNR, APOBEC3A, APOBEC3F, APOC1, APOE, APOL4, APOL6, AQP4, ARAF, ARFGAP3, ARHGAP18, ARHGAP31, ARHGAP42, ARHGAP5, ARHGAP6, ARHGEF19, ARHGEF26, ARHGEF40, ARID3A, ARID5A, ARL6IP6, ARMCX6, ARPC1B, ARRDC3, ARRDC4, ARSJ, ASAP3, ASCC2, ASCC3, ASF1A, ASPH, ASXL2, ATF1, ATF6, ATOH8, ATP10D, ATP6V0E1, ATP8B4, AVIL, B2M, B4GALT1, BACE2, BACH1, BAG2, BAG3, BANP, BATF, BATF2, BAZ1A, BBOX1, BBS9, BCAR3, BCCIP, BCL10, BCL2, BCL2A1, BCL3, BCL6, BCL6B, BIRC3, BLVRB, BMP2K, BMPR1A, BMPR1B, BNIP2, BOC, BRCA2, BST2, BTBD19, BTG1, BTG2, BTG3, BTK, BTN2A2, BTN3A1, BTN3A2, BTN3A3, C10orf105, C15orf40, C16orf89, C17orf67, C19orf38, C19orf44, C1QA, C1QB, C1QC, C1R, C1S, C1orf54, C2, C4A, C4B, C5AR1, C6orf118, C8orf82, C8orf88, CA12, CA13, CACFD1, CACHD1, CALCOCO2, CALR, CAPG, CAPN2, CARD8, CARHSP1, CARMIL1, CARS2, CASP1, CASP4, CASP7, CASZ1, CAT, CBFB, CCDC121, CCDC126, CCDC18, CCDC62, CCDC71L, CCDC77, CCDC8, CCDC88B, CCDC90B, CCL2, CCN1, CCNA2, CCNG1, CCNT1, CCR1, CCR5, CCT3, CD14, CD151, CD163, CD180, CD300A, CD300E, CD37, CD4, CD40, CD44, CD53, CD58, CD59, CD63, CD68, CD80, CD81, CD83, CD93, CD99, CDC14A, CDC42EP4, CDC42SE1, CDCP1, CDK12, CDK2, CDK2AP2, CDK4, CDKAL1, CDKN1A, CDKN2AIP, CDKN2B, CDKN2C, CDYL, CEBPB, CEBPD, CEBPZ, CEP112, CEP152, CEPT1, CETN3, CFAP43, CFAP53, CFAP54, CFI, CFLAR, CGAS, CHD1, CHEK2, CHI3L1, CHI3L2, CHIC2, CHMP4A, CHORDC1, CHPT1, CHST11, CHST3, CHSY1, CIB1, CIB2, CIMIP2C, CIMIP6, CISH, CLDN10, CLEC18A, CLEC18B, CLIC1, CLIP1, CLU, CMTM3, CMTM6, CMTM7, CNN3, CNOT6, CNPY3, COG4, COG5, COL27A1, COL4A1, COL4A2, COLGALT1, COMT, COQ8B, COTL1, CP, CPNE3, CPQ, CPVL, CR1, CREG1, CRYAB, CSF1, CSF2RB, CSKMT, CSRNP1, CSRP2, CSTB, CTBP2, CTBS, CTSC, CTSH, CTSS, CTSZ, CXCL10, CXCL16, CXCL5, CXCR1, CYBRD1, CYP11A1, CYP19A1, CYP2U1, CYP39A1, CYP4F11, CYP4F3, DAD1, DAPP1, DBI, DCST2, DDAH2, DDB2, DDIT3, DDIT4, DDIT4L, DDR2, DDX21, DDX31, DDX60, DDX60L, DENND2B, DENND2D, DEPP1, DERL2, DERL3, DGKG, DGLUCY, DHRS3, DHRSX, DHTKD1, DHX34, DHX58, DISP1, DLEC1, DNAAF5, DNAH11, DNAI4, DNAJA4, DNAJB1, DNAJB4, DNAJC1, DNAJC3, DNALI1, DNMBP, DOCK6, DOCK7, DOK1, DPH5, DPY19L3, DPYSL3, DRICH1, DSC2, DSE, DTNA, DTX3L, DUSP16, DUSP18, DYNLT1, DYRK3, DZIP1L, EBI3, ECHDC3, ECI2, EDA2R, EEF1A1, EEF1AKMT3, EEF1D, EEF1G, EFEMP1, EFEMP2, EFNA4, EFNB1, EGLN3, EHBP1L1, EHD1, EHD4, EHHADH, EIF3D, EIF3E, EIF3F, EIF3G, EIF3H, EIF4A3, EIF4EBP1, ELF2, ELF4, ELK1, ELOA, ELOB, ELOVL2, ELOVL5, ELP4, EMILIN1, EML4, EMP1, EMP3, ENAH, ENGASE, ENO3, ENTREP1, EPCAM, EPHX1, EPHX2, EPPK1, EPS8, ERAP1, ERBB2, ERC1, ERI1, ERLIN2, ERV3-1, EVC, EVC2, EYA2, EYA3, EZH2, EZR, F11R, F2R, F3, FABP5, FAH, FAM107A, FAM114A2, FAM117A, FAM120C, FAM167A, FAM181B, FAS, FBXL13, FBXO30, FBXO6, FBXO8, FCAR, FCER1G, FCGR1A, FCGR2A, FCGR3A, FCGR3B, FCGRT, FER, FERMT2, FERMT3, FFAR2, FGD3, FGD4, FGD6, FGF11, FGF2, FGFR1, FGFRL1, FGGY, FGL1, FHOD1, FKBP10, FKBP14, FKBP15, FKBP4, FLNA, FNDC3A, FNDC3B, FOSL1, FOXJ1, FOXO1, FPR1, FPR2, FTH1, FTL, FXR1, FXYD1, FXYD2, FYB1, FYCO1, FZD1, FZD7, G0S2, G3BP1, GAB3, GABPA, GABPB2, GABRE, GABRG1, GADD45B, GADD45G, GALM, GALNT10, GATM, GBP1, GBP2, GBP3, GCC1, GCNA, GDPD2, GEM, GFAP, GFPT2, GHRHR, GINM1, GJA1, GKAP1, GLIS3, GLUD1, GLUD2, GMFG, GMNN, GMPR, GNA12, GNA13, GNA14, GNAI2, GNAI3, GNG12, GNG5, GOLIM4, GPAM, GPN1, GPR137B, GPR65, GPR84, GPRC5A, GPSM3, GPX1, GRAMD2B, GSDMD, GSTP1, GTF2A1L, GTF3C6, GUCA1B, GYPC, H1-2, H1-3, H2AC11, H2AC13, H2AC18, H2AC20, H2AC6, H2AJ, H2BC11, H2BC18, H2BC21, H2BC5, H3-3A, H3-3B, H3C12, H3C13, H4C1, H4C2, H4C3, HADH, HADHA, HADHB, HAL, HAMP, HAP1, HAVCR2, HCK, HCLS1, HDAC1, HDAC7, HEATR1, HEATR5A, HEBP2, HELZ2, HEMK1, HERC5, HFE, HGF, HGFAC, HIBCH, HIC1, HIF1A, HILPDA, HIPK3, HK2, HK3, HLA-A, HLA-B, HLA-C, HLA-DRB5, HLA-F, HLX, HMG20B, HMGB2, HMGN1, HMGN2, HMGN3, HMOX1, HNRNPC, HNRNPF, HNRNPU, HP1BP3, HPS5, HSD17B10, HSD3B7, HSDL2, HSF1, HSP90B1, HSPA1A, HSPA1B, HSPA1L, HSPA5, HSPA6, HSPB1, HSPB7, HSPB8, HSPD1, HSPE1, HVCN1, HYCC1, HYPK, ICAM1, ICAM3, ID4, IDH1, IFI16, IFI30, IFI35, IFI6, IFIH1, IFIT1, IFITM1, IFITM2, IFITM3, IFNGR1, IFRD1, IFT46, IFT74, IGDCC4, IGFBP5, IGFLR1, IKBIP, IKBKE, IKZF2, IL10RA, IL17RB, IL17RC, IL18R1, IL1A, IL1B, IL1R1, IL1R2, IL21R, IL33, IL33R, IL4I1, IL4R, IL6, IL6R, IL6ST, INPPL1, INTS12, INTS4, INTS6, INTU, IQGAP2, IRAG1, IRAK2, IRAK4, IRF1, IRF7, IRF9, ISG15, ISG20, ITGA5, ITGAV, ITGB3, ITGB5, ITGB8, ITPKB, ITPKC, ITPRID2, ITPRIP, ITPRIPL2, JAK3, JMJD6, JUN, KANK1, KANSL1L, KARS1, KCNE4, KCNN3, KCTD11, KCTD12, KDM1B, KDM3A, KDM5A, KDM6B, KHNYN, KIF18A, KIF7, KIFC1, KLF11, KLF15, KLF6, KLHL15, KLHL21, KLHL6, KMT2C, KNL1, KRABD4, KTN1, LACTB, LAIR1, LAMA5, LAMC1, LAP3, LAPTM4A, LAPTM5, LARP4, LARS2, LAT2, LATS2, LCA5, LCN10, LCP1, LCP2, LCTL, LEPROT, LGALS3, LGALS9, LGI4, LGR4, LHFPL1, LHFPL2, LIF, LILRA5, LILRA6, LILRB3, LIMD1, LIMK2, LIMS1, LIPG, LIX1, LMAN1, LMAN2L, LMNA, LMNB1, LONRF3, LOXL2, LPIN1, LPIN3, LPP, LRAT, LRCH2, LRG1, LRIF1, LRP10, LRRC3, LRRC34, LRRIQ3, LSMEM1, LSP1, LTB4R, LTBP1, LTBR, LY96, LYN, LYPLAL1, MACROD1, MAD2L2, MAFA, MAFF, MAGT1, MAMDC4, MAML2, MANBA, MANF, MAOA, MAOB, MAP2K3, MAP3K2, MAP3K20, MAP3K5, MAP3K8, MAP7D3, MAPK7, MAPKAPK2, MAPKAPK3, MBNL3, MC1R, MCC, MCEMP1, MCL1, MCMBP, MCMDC2, MDFI, MDFIC, MDK, MERTK, MESD, METRN, METTL16, METTL27, MEX3A, MGA, MGAM, MGME1, MGST1, MIA, MICA, MID1, MIDEAS, MKNK2, MKRN2OS, MLC1, MLF1, MLKL, MMP11, MMP14, MMP28, MMP9, MNDA, MOB1A, MOB3A, MOB3C, MORC3, MORC4, MOV10, MR1, MS4A7, MSH4, MSI2, MSLN, MSN, MSR1, MSX1, MT1E, MT1X, MT2A, MT3, MTA2, MTERF2, MTHFD2, MTHFD2L, MTM1, MTMR11, MTMR3, MTTP, MUC5B, MVP, MX2, MXD1, MYC, MYCBP, MYCL, MYD88, MYH6, MYH7, MYL12A, MYO1F, MYO1G, MYOF, N4BP2, NAA16, NABP1, NACA, NADK2, NAGA, NAIP, NAMPT, NANOS1, NAPRT, NBEAL1, NBEAL2, NBPF10, NBPF14, NBPF15, NBPF20, NBPF9, NCBP1, NCBP2, NCF2, NCF4, NCKAP1L, NECAP2, NECTIN2, NEDD1, NEDD4, NEK11, NEK6, NEK9, NES, NFAM1, NFATC1, NFATC2, NFATC3, NFE2, NFE2L2, NFIA, NFIL3, NFKB1, NFKB2, NFKBIA, NFKBIZ, NFYA, NHSL1, NIBAN1, NIBAN2, NIFK, NINJ1, NLRC4, NLRC5, NME6, NMI, NOP2, NOP58, NOTCH2, NPAS3, NPC1L1, NPC2, NPL, NQO1, NR1H3, NR2E1, NT5C2, NTSR2, NUAK2, NUFIP2, NUP160, NUP205, NUP88, NUP98, NUPR1, NUSAP1, NWD1, NXN, NXT1, NXT2, NYNRIN, OAS3, ODAD2, ODC1, OFD1, OLR1, OPHN1, OSBPL11, OSER1, OSGIN1, OSMR, OST4, OTC, OTOS, OTUD4, OTULIN, OXTR, P3H2, P4HA1, P4HA2, PABPC1, PABPC4, PACSIN2, PAFAH2, PAG1, PAK2, PALLD, PAPOLA, PAPOLB, PARD3, PARD3B, PARP10, PARP12, PARP14, PARP9, PARVG, PAX6, PAX8, PBXIP1, PCBD1, PCDHGA10, PCDHGA11, PCDHGA3, PCDHGA6, PCDHGA8, PCDHGB2, PCDHGB3, PCDHGB6, PCDHGB7, PCF11, PCSK5, PCTP, PDE3B, PDE4DIP, PDIA3, PDIA4, PDIA6, PDK4, PDLIM3, PDLIM4, PDLIM5, PDPN, PDS5A, PEA15, PEX11A, PGAM2, PGAP6, PGGHG, PGM2, PGM3, PHC3, PHETA1, PHEX, PHF11, PHF19, PHF21A, PHF21B, PHKG1, PHLDB3, PHPT1, PIEZO1, PIGA, PIGP, PIK3AP1, PIM1, PIPOX, PIR, PIRT, PKD1L1, PKN1, PKN2, PKNOX1, PLAAT4, PLAGL2, PLAUR, PLCB3, PLCD1, PLCE1, PLEK, PLEKHA4, PLEKHF2, PLEKHG1, PLEKHG2, PLEKHG4B, PLEKHO2, PLIN2, PLIN4, PLIN5, PLK5, PLOD1, PLOD2, PLP2, PLPP5, PLSCR1, PLSCR4, PLTP, PLVAP, PLXDC2, PLXNA3, PLXNB2, PM20D2, PMF1-BGLAP, PML, PMP2, PNP, PNRC2, POFUT3, POLD2, POLR1E, POLR2J, PON2, POU2F2, PPARA, PPARG, PPBP, PPFIA1, PPIB, PPIL4, PPIL6, PPP1R14B, PPP1R15A, PPP1R15B, PPP1R18, PPP1R3B, PPP1R3D, PPP2R1B, PPP2R5A, PPP4R3A, PRDX1, PRDX6, PRELID2, PRIMPOL, PRKAB2, PRKD2, PRKD3, PRKX, PRMT2IP, PRPF3, PRPF38A, PSD4, PSMB8, PSMB9, PSME1, PSME2, PSPH, PTAR1, PTBP1, PTBP3, PTCD3, PTGES3, PTGIR, PTGR2, PTPN12, PTPN13, PTPN2, PTPRC, PTTG1IP, PXDC1, PXN, PYCR1, PYGL, QRICH2, RAB11FIP1, RAB13, RAB20, RAB27A, RAB29, RAB31, RAB39A, RAB8A, RAB8B, RAC2, RACK1, RAD51B, RAF1, RALGAPA2, RAMP1, RANBP3L, RAP1B, RARS1, RASSF10, RASSF8, RAVER2, RB1, RBCK1, RBKS, RBL1, RBM10, RBM12B, RBM14, RBM38, RBM39, RBM4, RBM47, RBMXL1, RCC1, RDH10, REL, RELA, RELL1, RESF1, REST, REXO4, RFLNB, RFX2, RFX4, RFXANK, RGS16, RGS2, RHBDD1, RHBDF2, RHOBTB3, RHOC, RHOD, RHOQ, RHPN2, RIDA, RIGI, RIMKLB, RIN3, RIPK1, RIPK2, RIT1, RLF, RNASET2, RNF114, RNF122, RNF135, RNF149, RNF169, RNF213, RNF217, RO60, ROBO3, ROCK1, ROM1, RP2, RPL10, RPL10A, RPL11, RPL12, RPL13, RPL13A, RPL17, RPL18, RPL18A, RPL19, RPL21, RPL23, RPL23A, RPL24, RPL26, RPL27, RPL27A, RPL28, RPL29, RPL3, RPL30, RPL31, RPL32, RPL35, RPL35A, RPL36, RPL36A, RPL37, RPL39, RPL4, RPL41, RPL5, RPL6, RPL7, RPL7A, RPL8, RPLP0, RPLP1, RPLP2, RPN2, RPS10, RPS11, RPS13, RPS14, RPS15, RPS15A, RPS17, RPS18, RPS19, RPS2, RPS20, RPS23, RPS24, RPS25, RPS27, RPS27L, RPS28, RPS29, RPS3, RPS3A, RPS4X, RPS5, RPS6, RPS7, RPS8, RPS9, RRAD, RREB1, RRN3, RSKR, RSU1, RUBCNL, RUFY1, RUNX1, RYK, RYR1, S100A10, S100A11, S100A12, S100A13, S100A16, S100A6, S100A8, S100A9, S1PR1, S1PR3, SAMD4A, SAMD9, SAMD9L, SAMHD1, SAMSN1, SARDH, SASH1, SAT1, SAXO2, SBF2, SBNO2, SCAF11, SCAMP2, SCIN, SCRIB, SDC1, SDC2, SDC4, SDF2L1, SDF4, SDS, SEC11A, SEC14L6, SEC24A, SEC61A1, SEC61B, SECTM1, SELL, SEMA4B, SENP1, SERF2, SERP1, SERPINA1, SERPINA3, SERPINB1, SERPINB6, SERPINE1, SERPING1, SERPINH1, SERTAD1, SERTAD3, SESN2, SETDB2, SFMBT2, SFN, SFT2D2, SGMS2, SGPL1, SGSH, SH2D4A, SH3BGR, SH3GLB1, SH3PXD2B, SH3TC1, SHC1, SHMT1, SHMT2, SIGIRR, SIGLEC14, SIGLEC5, SIGLEC7, SIGLEC9, SIPA1, SIRPB1, SIX4, SIX5, SKP2, SLA, SLAMF8, SLC11A1, SLC15A3, SLC16A1, SLC16A3, SLC16A9, SLC17A9, SLC1A3, SLC1A5, SLC1A7, SLC25A1, SLC25A20, SLC25A43, SLC26A6, SLC2A10, SLC2A12, SLC2A4, SLC2A4RG, SLC2A5, SLC2A9, SLC30A1, SLC30A10, SLC30A7, SLC35F5, SLC39A1, SLC3A2, SLC43A3, SLC44A2, SLC44A3, SLC46A1, SLC4A1, SLC4A11, SLC5A3, SLC7A11, SLC7A2, SLC7A6OS, SLC7A7, SLC8B1, SLC9A9, SLCO4A1, SLFNL1, SLX4IP, SMAD1, SMAD4, SMAD5, SMAD9, SMARCA1, SMC5, SMCHD1, SMG1, SMG6, SMIM20, SMIM30, SMO, SMOX, SMPD2, SMTN, SMURF2, SNAI1, SNAP23, SNTB1, SNTG2, SNX18, SNX21, SNX5, SOAT1, SOCS1, SOCS3, SOD2, SOD3, SOX2, SOX9, SP100, SP110, SP140L, SPACDR, SPAG5, SPART, SPATA6L, SPATC1L, SPATS2L, SPG11, SPI1, SPOCD1, SPOUT1, SPP1, SPPL2A, SPR, SPRY1, SPTLC3, SPTSSA, SPTY2D1, SQOR, SQSTM1, SRGAP1, SRGN, SRI, ST13, ST14, STAG2, STAT3, STAT5A, STEAP3, STEAP4, STIP1, STK10, STK17A, STK17B, STK3, STK38, STOM, STON1-GTF2A1L, STON2, STOX1, STX11, STX2, STXBP2, STXBP4, STYX, STYXL1, SUCLG2, SUGCT, SULT1C2, SULT1C4, SUV39H2, SWAP70, SWI5, SYNC, SYTL3, TAB2, TAGLN2, TAP1, TASL, TBC1D1, TBC1D2B, TBL1X, TBL2, TCEA1, TCEA3, TCEAL9, TCF12, TCIRG1, TCTN1, TEAD1, TENT4B, TENT5A, TENT5B, TENT5C, TEP1, TEX15, TEX9, TGDS, TGFB1, TGFB2, TGFBR1, TGFBR3, TGIF1, TGM2, THAP1, THAP2, THBS1, TIMP1, TIPARP, TKT, TLCD2, TLE3, TLN1, TLR1, TLR2, TLR3, TLR4, TLR5, TLR8, TMBIM1, TMBIM6, TMCO4, TMED5, TMEM100, TMEM150A, TMEM167B, TMEM170A, TMEM176A, TMEM176B, TMEM216, TMEM219, TMEM39A, TMEM41A, TMEM43, TMEM47, TMEM51, TMEM54, TMOD3, TMPRSS3, TMT1A, TMT1B, TMX1, TNFAIP3, TNFRSF10B, TNFRSF10C, TNFRSF10D, TNFRSF11B, TNFRSF12A, TNFRSF1A, TNFRSF1B, TNFRSF6B, TNFSF13B, TNFSF14, TNIP2, TNPO1, TNPO3, TOB1, TOB2, TOP1, TOR1AIP1, TOR1AIP2, TOR4A, TP53, TP53BP2, TP53I13, TP53I3, TPD52L1, TPD52L2, TPP1, TPST1, TPT1, TRAF3IP2, TRIM14, TRIM16, TRIM21, TRIM22, TRIM25, TRIM26, TRIM27, TRIM38, TRIM4, TRIM5, TRIM52, TRIM56, TRIM69, TRIP10, TRIP6, TRPS1, TSEN34, TSPAN33, TSPO, TTC23, TTC38, TUBB1, TUBB6, TWF1, TXLNA, TXNIP, TXNL4B, TXNRD1, TYMP, TYROBP, UBA52, UBC, UBE2L6, UBR5, UBTD1, UBXN2A, UCP2, UGDH, UHRF2, ULBP1, UMPS, UNC13D, UNC93B1, UNG, UPF1, UPP2, USP18, USP3, USP37, USP39, USP53, USPL1, VAMP8, VASN, VASP, VAV1, VCL, VDR, VIM, VMP1, VNN2, VSIG4, VSX1, WAS, WASF2, WBP1, WBP1L, WDR1, WDR6, WEE1, WFS1, WLS, WNT9B, WSCD1, WTAP, WWTR1, XAF1, XBP1, XPO1, XRN2, YAP1, YBX1, YBX3, YES1, ZBTB1, ZBTB10, ZBTB2, ZBTB20, ZC3H12A, ZC3H12C, ZC3HAV1, ZCCHC8, ZFAND6, ZFP36, ZFP36L1, ZFR, ZIC5, ZMAT5, ZMYM1, ZMYND12, ZNF117, ZNF132, ZNF160, ZNF217, ZNF274, ZNF28, ZNF395, ZNF410, ZNF426, ZNF438, ZNF44, ZNF442, ZNF460, ZNF468, ZNF473, ZNF480, ZNF516, ZNF548, ZNF561, ZNF581, ZNF586, ZNF600, ZNF660, ZNF665, ZNF701, ZNF728, ZNF761, ZNF766, ZNF789, ZNF79, ZNF844, ZNF878, ZNFX1, ZNRF3, ZSCAN31, ZUP1
Column: 13578_2024_1268_MOESM6_ESM.xlsx-DataSet_2-Unnamed_1; 13578_2024_1268_MOESM6_ESM.xlsx-overlap_genes-Unnamed_1

Paper: PMC11212353 (part 1 of 6)
